Paper: PMC5870250
Gene lists read by software from the paper's tables and supplementary files (Rummagene). Names were converted to human gene symbols, whatever the organism studied; row order is not kept.

Column: 12943_2018_826_MOESM3_ESM.xlsx-Sheet1-Gene
Caption: markers including SNAI1, SNAI2 were downregulated whereas MET-favoring CDH1 level was significantly upregulated (Fig. **3**)  Expression of EMT associated genes related to Figure S7B. (XLSX 10 kb)
Genes (16): CDH2, EED, MACROH2A2, MMP2, MMP9, ZEB1, MACROH2A1, SNAI1, TWIST1, VIM, ZEB2, CDH1, EZH2, EZH1, SNAI2, FOXA1

Column: 12943_2018_826_MOESM2_ESM.xlsx-DDR_genes_breast_cancer_metasta-Unnamed_1
Caption: tumors of metastatic origin [6]. As APLF knockdown could impede the metastatic behavior of MDAMB-**2**  GSEA of genes induced in breast cancer metastasis among different repair pathways related to Fig. 2M. (XLSX 42 kb)
Genes (31): TP73, CRY2, MBD3, MSH5, PCNA, H2AX, PARP4, UBE2V2, TOP1, RAD54B, POLB, RFC4, RFC2, TDG, RECQL4, POLQ, EXO1, RRM2, BRCA1, SMC2, RAD21, SMC4, MSH6, SMC1A, UBE2I, RAD51, MAD2L1, LIG4, MGMT, FANCG, TERF1
